Source: Rummagene, which extracts columns of genes from supplementary tables. Genes are given as human symbols even where the study used another organism, and not in the table's order.

Genes (7): HSPA5, HSPA8, IRS4, UBOX5, HSPA1B, UBC, UBB
Column: 41467_2025_62775_MOESM1_ESM.pdf-3-Gene

Genes (37): GNPNAT1, NCR3LG1, PLEKHA7, GPR141, C11orf58, NME8, EEIG1, PXDNL, ST6GALNAC6, GLIS3, PARG, FERMT2, COL11A1, STARD3NL, STYX, PIP5KL1, ST18, DPM2, USH1C, EPDR1, ERO1A, ABCC8, C10orf53, PGBD3, PSMC6, SFRP4, CHAT, ST6GALNAC4, ERCC6, SLC18A3, ALKAL1, NUCB2, KCNJ11, PIK3C2A, PCMTD1, RPS13, DDHD1
Column: 41467_2025_62775_MOESM1_ESM.pdf-12-Locus_1

Paper: PMC12356834
